Paper: PMC10975558
Source: Rummagene, which extracts columns of genes from supplementary tables. Genes are given as human symbols even where the study used another organism, and not in the table's order.

Column: pharmaceuticals-17-00387.nxml-Table_1-Gene
Genes (7): ACTB, CD44, IFNG, LGR5, MKI67, NANOG, THY1
